Gene lists read by software from the paper's tables and supplementary files (Rummagene). Names were converted to human gene symbols, whatever the organism studied; row order is not kept.

Genes (58): SLC6A19, SLC1A1, SLC25A38, SLC6A20, SLC38A8, SLC38A4, SLC6A5, SLC7A8, SLC16A10, SLC36A1, SLC38A2, SLC38A7, SLC36A2, SLC7A1, SLC6A17, SLC6A7, SLC38A3, SLC1A4, SLC25A18, SLC25A13, SLC7A6, SLC7A11, SLC6A15, SLC1A7, SLC17A6, SLC1A2, SLC3A1, SLC15A4, SLC25A12, SLC1A5, SLC17A8, SLC17A7, SLC7A14, SLC7A5, SLC7A7, SLC25A15, SLC38A9, SLC7A10, SLC1A6, SLC15A3, SLC6A18, SLC7A2, SLC43A1, SLC38A1, SLC36A4, SLC38A10, SLC32A1, SLC7A9, SLC7A3, SLC43A2, SLC6A14, SLC7A13, SLC38A5, SLC1A3, SLC25A22, SLC3A2, SLC25A2, SLC6A9
Column: pore-28-1610610.nxml--Gene
Caption: Univariate Cox analysis was used to evaluate the correlation between gene expression and OS (**Table 1**)  Univariate Cox analysis of SLC family genes in the TCGA CohortSLC1A1SLC1A2SLC1A3SLC1A4SLC1A5SLC1A6SLC1A7SLC3A1SLC3A2SLC6A5SLC6A7SLC6A9SLC6A14SLC6A15SLC6A17SLC6A18SLC6A19SLC6A20SLC7A1SLC7A2SLC7A3SLC7A5SLC7A6SLC7A7SLC7A8SLC7A9SLC7A10SLC7A11SLC7A13SLC7A14SLC15A3SLC15A4SLC16A10SLC17A6SLC17A7SLC17A8SLC25A2SLC25A12SLC25A13SLC25A15SLC25A18SLC25A22SLC25A38SLC32A1SLC36A1SLC36A2SLC36A4SLC38A1SLC38A2SLC38A3SLC38A4SLC38A5SLC38A7SLC38A8SLC38A9SLC38A10SLC43A1SLC43A2

Paper: PMC9606230
